Paper: PMC12803925
Gene lists read by software from the paper's tables and supplementary files (Rummagene). Names were converted to human gene symbols, whatever the organism studied; row order is not kept.

Column: mmc1.pdf-1-Gene
Genes (10): MSMO1, SQLE, LSS, DHCR24, SCD, SCD5, INSIG2, FASN, HMGCR, PMVK

Column: mmc1.pdf-2-Gene_name
Genes (16): FDFT1, CYP51A1, LSS, HMGCR, IDI1, HMGCS1, LBR, DHCR24, FDPS, MVD, SQLE, EBP, DHCR7, MVK, MVP, PMVK
